Paper: PMC6052026 (part 1 of 2)
Source: Rummagene, which extracts columns of genes from supplementary tables. Genes are given as human symbols even where the study used another organism, and not in the table's order.

Column: 41467_2018_5273_MOESM5_ESM.xlsx-FUS_IPs_Dimethyl_KR_Sites-Gene_names
Caption: Supplementary Data 3
Genes (22): ASH1L, C20orf202, DST, FBH1, FUS, KRIT1, LAMA3, MMP3, PABPC1, PABPC4, PLS3, PXN, RLF, RREB1, STARD9, SUPT6H, TAF15, TBC1D2B, TBXT, TFG, WHRN, ZSWIM8

Column: 41467_2018_5273_MOESM5_ESM.xlsx-FUS_In_Vitro_Methylation_2-Gene_names
Caption: Supplementary Data 3
Genes (17): ANKFN1, C20orf202, CEP55, EHMT2, FUS, HEATR5A, MRPS26, NHSL1, OPA1, PXN, RREB1, SCAP, SFPQ, SMG7, SNRNP48, SUPT6H, TAF15

Column: 41467_2018_5273_MOESM3_ESM.xlsx-C9ORF72_Protein_Groups-Gene_names
Caption: Supplementary Data 1
Genes (516): ABLIM1, ACAP2, ACLY, ACTN1, ACTN4, ACTR2, ADAM19, ADAR, AFF2, AGPS, ALB, ALDH3A1, ALDOA, ALPL, ALYREF, ANPEP, ANXA1, AP2A1, AP2A2, AP2B1, AP2M1, AP2S1, ARPC3, ATP5F1A, ATP5PO, ATXN2L, B4GALNT2, BAG3, BANP, BASP1, BCL6, BCLAF1, BRCA2, BST2, C20orf202, CACNA2D1, CAD, CALD1, CAMK2D, CAP1, CAPRIN1, CAPZA1, CAPZA2, CAPZB, CASC3, CAVIN1, CCT2, CCT3, CCT4, CCT5, CCT7, CCT8, CD44, CD55, CD59, CDK1, CDKN2A, CELA3A, CEP131, CEP152, CEP170B, CEP43, CFL1, CHD3, CIDEA, CKB, CLINT1, CLTA, CLTB, CLTC, CNOT1, CNTRL, COL1A1, COPA, CORO1C, CPLANE1, CPNE8, CSDE1, CSE1L, CSNK1A1, CWH43, DAB2, DARS1, DBN1, DCD, DDX1, DDX17, DDX21, DDX47, DDX5, DDX54, DENND1A, DHX30, DHX9, DLD, DLST, DNAH8, DNAI4, DNAJA1, DOCK7, DPY19L1, DSC1, DSG1, DSG2, DSP, DST, DSTN, ECD, EEF1B2, EEF1D, EEF1G, EEF2, EGFLAM, EIF3A, EIF3I, ELP4, ELP6, EMD, EML4, EPRS1, ERBB3, ERH, EXOC6B, F11R, F8, FABP5, FAM120A, FAM120B, FASN, FHL2, FKBP15, FLG, FLG2, FLII, FLNA, FLNB, FLNC, FMN1, FOLR1, FTH1, FUS, FXR1, G3BP1, G3BP2, GANAB, GAPDH, GAR1, GBP4, GCFC2, GCN1, GJA8, GLG1, GLIPR2, GNAI1, GNAI2, GNAI3, GNB1, GOLGA3, GPC1, GRN, GSG1, GSN, GULP1, H1-10, H1-2, H1-5, H4C1, HADHA, HADHB, HES4, HIP1, HNRNPA1, HNRNPA2B1, HNRNPA3, HNRNPAB, HNRNPC, HNRNPD, HNRNPF, HNRNPH3, HNRNPK, HNRNPL, HNRNPM, HNRNPU, HNRNPUL1, HRNR, HSF2, HSP90AA1, HSP90AB1, HSPA14, HSPA1A, HSPA5, HSPA8, HSPA9, HSPB1, HSPD1, HTRA1, IARS1, IFT57, IL17REL, ILDR2, ILF3, ILK, IMPDH2, IPO7, IPO9, IQGAP1, ITIH2, ITPR1, ITPR3, ITPRID2, JAG1, JUP, KARS1, KGD4, KHDRBS1, KIF14, KIF21A, KIF23, KLK11, KPLCE, KPNB1, KPRP, KRT1, KRT10, KRT14, KRT16, KRT17, KRT18, KRT19, KRT2, KRT27, KRT3, KRT4, KRT5, KRT6A, KRT6B, KRT6C, KRT7, KRT72, KRT78, KRT8, KRT80, KRT84, KRT85, KRT9, KRTAP11-1, KRTAP13-1, L3MBTL3, LAMB1, LARS2, LDHA, LGALS1, LGALS8, LIG3, LIMCH1, LINS1, LMNA, LMO7, LONP2, LRPPRC, LRRC59, LRRFIP2, LSM12, LUZP1, LYZ, MAFF, MAML2, MAP4, MAP4K4, MAP7, MATR3, MCM4, MCM7, MCRIP1, MISP, MPRIP, MTA1, MTPN, MVP, MYCBP2, MYH10, MYH11, MYH9, MYL9, MYO18A, MYO1B, MYO1C, MYO6, MZT2B, NAT10, NAV3, NCCRP1, NDUFAF6, NEXN, NHSL1, NLRP11, NONO, NOP2, NOP58, NPM1, NSUN2, NUCLEOLIN, NUDCD3, NUMB, NUP155, NUTM1, OGT, P4HB, PABPC1, PABPC4, PABPN1, PACSIN3, PAGE5, PALLD, PARP1, PARP16, PARVA, PCBP1, PCM1, PEPD, PFKP, PGK1, PHGDH, PIBF1, PICALM, PIK3C2A, PKM, PLCB1, PLEC, PLK1, PMM2, POLG2, PPIA, PPL, PPP1CB, PPP1R12A, PPP2R2A, PRDX1, PRKAR1A, PRKCI, PRKDC, PRPF8, PRSS2, PSMA1, PSMC2, PSMC4, PSMD2, PTBP1, PTPN11, PXN, RACGAP1, RACK1, RAI14, RAN, RBBP4, RBBP5, RBM14, RBM15, RBP2, RC3H2, RCC2, RFX4, RHOBTB3, RLF, RMND5A, RNF141, RPL10A, RPL11, RPL12, RPL13, RPL14, RPL15, RPL17, RPL18, RPL18A, RPL19, RPL21, RPL22, RPL23, RPL23A, RPL24, RPL27, RPL27A, RPL28, RPL3, RPL30, RPL31, RPL32, RPL34, RPL35, RPL36, RPL38, RPL4, RPL6, RPL7, RPL7A, RPL8, RPS11, RPS13, RPS14, RPS16, RPS18, RPS19, RPS2, RPS20, RPS23, RPS25, RPS27, RPS3, RPS3A, RPS5, RPS6, RPS8, RPS9, RREB1, RTCB, RUVBL1, RUVBL2, S100A8, SAFB, SAFB2, SAT2, SBSN, SCARF2, SCRIB, SEMA6B, SERBP1, SETD2, SFN, SFPQ, SIGLEC1, SKIC8, SLC25A11, SLC25A3, SLC35A1, SLTM, SNAP23, SNRPD3, SNW1, SNX14, SPATS2L, SPECC1, SPG7, SPTAN1, SPTBN1, SPTBN2, SQSTM1, SRP14, SRSF3, SRSF7, SSBP1, STARD9, SULT1C4, SVIL, TAF15, TCP1, TENT5C, TES, TFRC, TGM1, TGM2, TGS1, THRAP3, THY1, TJP1, TJP2, TMEM160, TMOD3, TNPO1, TOP1, TOP2A, TPD52, TPM1, TPM2, TPM3, TPM4, TRA2A, TRA2B, TRIM16, TRIM21, TRIM22, TRIM28, TRIM56, TRIP6, TSLIG3A, TUBGCP2, TUBGCP3, TUBGCP5, TUBGCP6, TUT4, UBR4, UGT2A3, USP31, USP8, VAPA, VCP, VIM, WDR1, WDR37, XIAP, XRCC5, YBX3, YTHDC1, YWHAB, YWHAE, YWHAG, YWHAH, YWHAQ, YWHAZ, ZBTB3, ZC3H4, ZC3HAV1, ZNF157, ZNF638, ZNF718, ZSWIM8

Column: 41467_2018_5273_MOESM3_ESM.xlsx-Dimethyl_KR_Sites-Gene_names
Caption: Supplementary Data 1
Genes (53): AFF2, C20orf202, CAP1, CIDEA, CNTRL, DPY19L1, DST, EGFLAM, F11R, FUS, G3BP1, GCFC2, HNRNPA1, HNRNPAB, HNRNPD, HNRNPU, HNRNPUL1, IFT57, KRT27, KRT7, LINS1, MAP4, MCRIP1, MTPN, MYCBP2, NAV3, NHSL1, NUTM1, PABPC1, PAGE5, PARP16, POLG2, PXN, RBP2, RC3H2, RFX4, RLF, RNF141, RPL32, RREB1, SAFB, SAFB2, SCARF2, SFPQ, SIGLEC1, SMARCA1, SPG7, STARD9, TAF15, TRA2B, ZNF157, ZNF718, ZSWIM8

Column: 41467_2018_5273_MOESM3_ESM.xlsx-SAINTq_Analysis-Prey_As
Caption: Supplementary Data 1
Genes (428): ABLIM1, ACAP2, ACLY, ACTN1, ACTN4, ACTR2, ADAR, AGPS, ALB, ALDH3A1, ALPL, ALYREF, ANPEP, ANXA1, AP2A1, AP2A2, AP2B1, AP2M1, AP2S1, ATP5F1A, ATP5PO, ATXN2L, BAG3, BANP, BASP1, BCLAF1, BST2, CACNA2D1, CAD, CALD1, CAMK2D, CAPRIN1, CAPZA1, CAPZA2, CAPZB, CASC3, CAVIN1, CCT2, CCT3, CCT4, CCT5, CCT7, CCT8, CD44, CD55, CD59, CDK1, CDKN2A, CELA3A, CEP131, CEP152, CEP43, CFL1, CHD3, CLINT1, CLTA, CLTB, CLTC, CNOT1, COL1A1, COPA, CORO1C, CPLANE1, CPNE8, CSDE1, CSE1L, CSNK1A1, DAB2, DARS1, DBN1, DCD, DDX1, DDX17, DDX21, DDX47, DDX5, DDX54, DENND1A, DHX30, DHX9, DLD, DLST, DNAJA1, DOCK7, DSC1, DSG1, DSG2, DSP, DST, DSTN, ECD, EEF1B2, EEF1D, EEF1G, EEF2, EIF3A, EIF3I, ELP4, ELP6, EMD, EML4, EPRS1, ERH, F11R, FABP5, FAM120A, FAM120B, FASN, FHL2, FLG2, FLII, FLNA, FLNB, FLNC, FOLR1, FTH1, FUS, FXR1, G3BP1, G3BP2, GANAB, GAPDH, GCFC2, GCN1, GLG1, GLIPR2, GNAI1, GNAI2, GNAI3, GNB1, GOLGA3, GPC1, GRN, GSN, GULP1, H1-10, H1-2, H1-5, H4C1, HADHA, HADHB, HIP1, HNRNPA1, HNRNPA2B1, HNRNPA3, HNRNPAB, HNRNPC, HNRNPD, HNRNPF, HNRNPH3, HNRNPK, HNRNPL, HNRNPM, HNRNPU, HNRNPUL1, HRNR, HSP90AA1, HSP90AB1, HSPA1A, HSPA5, HSPA8, HSPA9, HSPB1, HSPD1, HTRA1, IARS1, IFT57, IL17REL, ILF3, ILK, IMPDH2, IPO7, IPO9, IQGAP1, ITIH2, ITPR1, ITPR3, ITPRID2, JUP, KARS1, KGD4, KHDRBS1, KIF14, KIF23, KLK11, KPNB1, KPRP, KRT1, KRT10, KRT14, KRT16, KRT17, KRT18, KRT19, KRT2, KRT3, KRT4, KRT5, KRT6A, KRT7, KRT72, KRT78, KRT8, KRT84, KRT85, KRT9, KRTAP11-1, KRTAP13-1, L3MBTL3, LAMB1, LDHA, LGALS1, LGALS8, LIG3, LIMCH1, LMNA, LMO7, LONP2, LRPPRC, LRRC59, LRRFIP2, LUZP1, LYZ, MAP4, MAP4K4, MAP7, MATR3, MCM4, MCM7, MISP, MPRIP, MVP, MYCBP2, MYH10, MYH11, MYH9, MYL9, MYO18A, MYO1B, MYO1C, MYO6, MZT2B, NAT10, NEXN, NONO, NOP2, NOP58, NPM1, NSUN2, NUCLEOLIN, NUDCD3, NUMB, NUP155, NUTM1, OGT, PABPC1, PABPC4, PABPN1, PACSIN3, PAGE5, PALLD, PARP1, PARP16, PARVA, PCBP1, PCM1, PFKP, PHGDH, PIBF1, PICALM, PIK3C2A, PKM, PLEC, PLK1, POLG2, PPIA, PPL, PPP1CB, PPP1R12A, PPP2R2A, PRDX1, PRKAR1A, PRKCI, PRKDC, PRPF8, PSMC2, PSMC4, PTBP1, PXN, RACGAP1, RACK1, RAI14, RAN, RBBP4, RBM14, RBM15, RC3H2, RCC2, RLF, RNF141, RPL10A, RPL11, RPL12, RPL13, RPL14, RPL15, RPL17, RPL18, RPL18A, RPL19, RPL21, RPL22, RPL23, RPL23A, RPL24, RPL27, RPL27A, RPL28, RPL3, RPL30, RPL31, RPL32, RPL34, RPL35, RPL36, RPL38, RPL4, RPL6, RPL7, RPL7A, RPL8, RPS11, RPS13, RPS14, RPS16, RPS18, RPS19, RPS2, RPS20, RPS23, RPS25, RPS27, RPS3, RPS3A, RPS5, RPS6, RPS8, RPS9, RTCB, RUVBL1, RUVBL2, S100A8, SAFB, SAFB2, SBSN, SCRIB, SERBP1, SFN, SFPQ, SKIC8, SLC25A11, SLC25A3, SLTM, SNAP23, SNRPD3, SNW1, SPATS2L, SPECC1, SPTAN1, SPTBN1, SPTBN2, SQSTM1, SRP14, SRSF3, SRSF7, SSBP1, STARD9, SVIL, TAF15, TCP1, TES, TFRC, TGM2, THY1, TJP1, TJP2, TMEM160, TMOD3, TNPO1, TOP1, TOP2A, TPD52, TPM1, TPM2, TPM3, TPM4, TRA2A, TRA2B, TRIM16, TRIM21, TRIM28, TRIM56, TRIP6, TSLIG3A, TUBGCP2, TUBGCP3, TUBGCP5, TUBGCP6, UBR4, VAPA, VCP, VIM, WDR1, WDR37, XIAP, XRCC5, YTHDC1, YWHAB, YWHAE, YWHAG, YWHAH, YWHAQ, YWHAZ, ZBTB3, ZC3HAV1, ZNF157, ZNF718, ZSWIM8

Column: 41467_2018_5273_MOESM4_ESM.xlsx-p62_Protein_Groups-Gene_names
Caption: Supplementary Data 2
Genes (1408): AARS1, AASDHPPT, ABCE1, ABCF1, ABCF2, ABLIM1, ACACA, ACADVL, ACAT1, ACE, ACIN1, ACLY, ACP1, ACSL4, ACTB, ACTBL2, ACTG1, ACTN1, ACTN4, ACTR2, ACTR3, ADAR, ADCY1, ADH5, AFG2B, AGBL5, AGPAT5, AGPS, AHCY, AHNAK, AIFM1, AIMP1, AIMP2, AIP, AK1, AK2, AK4, AKAP17A, AKR1A1, AKR1B1, AKR1C1, AKR1C2, AKR1C3, ALB, ALDH18A1, ALDH3A2, ALDOA, ALG13, ALPL, ALYREF, ANK3, ANKFY1, ANKLE2, ANKRD30A, ANP32E, ANTXR1, ANXA1, ANXA3, ANXA5, ANXA6, AP2A1, AP2A2, AP2B1, AP2M1, AP2S1, AP3B1, AP3D1, APOL2, APRT, ARF4, ARF6, ARG1, ARGLU1, ARHGEF1, ARHGEF2, ARHGEF40, ARL8B, ARMCX2, ARMCX3, ARMCX4, ARPC1A, ARPC1B, ARPC2, ARPC3, ARPC5, ARPC5L, ASCC3, ASNS, ASPH, ATAD3A, ATAD3B, ATIC, ATP1A2, ATP5F1A, ATP5F1B, ATP5F1C, ATP5PO, ATP6V1A, ATXN2, ATXN2L, AURKB, B3GALT6, BAG2, BAG3, BANF1, BASP1, BAZ1B, BCAS2, BCLAF1, BLTP2, BLVRA, BMS1, BRIX1, BRK1, BST2, BTF3, BUB1B, BUB3, BUD23, BYSL, BZW1, C10orf120, C1QBP, C1orf174, C1orf35, C5, C8orf33, CACNA2D1, CACYBP, CAD, CADPS2, CALD1, CALML5, CALR, CANX, CAP1, CAPG, CAPN2, CAPRIN1, CAPZA1, CAPZA2, CAPZB, CARHSP1, CASC3, CASP14, CAVIN1, CAVIN3, CBFB, CBR1, CBX3, CCAR2, CCDC127, CCDC137, CCDC181, CCDC186, CCDC59, CCDC77, CCN1, CCT2, CCT3, CCT4, CCT5, CCT6A, CCT7, CCT8, CD2AP, CD44, CD59, CDA, CDC123, CDC37, CDC42, CDC5L, CDC73, CDK1, CDK4, CDK9, CDKN2A, CENPF, CENPV, CEP152, CEP78, CFL1, CFL2, CHCHD3, CHD4, CHLSN, CHMP1A, CHMP1B, CHMP2A, CHMP4A, CHMP4B, CHMP5, CHORDC1, CHTOP, CIAO1, CIAO2B, CIT, CKAP2, CKAP4, CKAP5, CKB, CLASRP, CLIC1, CLIC4, CLNS1A, CLTA, CLTB, CLTC, CLU, CMSS1, CNBP, CNN2, CNN3, CNOT1, CNOT9, COBL, COG5, COL1A1, COL4A2, COL5A1, COL8A1, COLGALT1, COPA, COPB1, COPB2, COPE, COPG1, COPS3, COPS4, COPS5, COPZ1, CORO1B, CORO1C, COTL1, CPNE1, CPNE3, CPS1, CPSF1, CPSF6, CREB3L1, CRTC2, CS, CSDE1, CSE1L, CSGALNACT2, CSNK1A1, CSNK2A2, CSRNP3, CSRP1, CSRP2, CSTA, CSTB, CTNNA1, CTNNA2, CTNND1, CTNND2, CTPS1, CTSA, CTTN, CUX1, CYB5R3, DAP3, DAPL1, DARS1, DBN1, DBNL, DBT, DCD, DCTN1, DCTN3, DDB1, DDOST, DDX1, DDX17, DDX18, DDX20, DDX21, DDX27, DDX46, DDX47, DDX5, DDX50, DDX54, DDX56, DDX6, DECR1, DEK, DHX15, DHX29, DHX30, DHX36, DHX9, DIAPH1, DIMT1, DIP2B, DLAT, DLST, DNAAF4, DNAAF5, DNAJA1, DNAJA3, DNAJB1, DNAJB11, DNAJB2, DNAJB4, DNAJC11, DNAJC13, DNAJC7, DNAJC9, DNMBP, DOCK7, DOHH, DPM1, DPYSL2, DPYSL3, DRG1, DSC1, DSG1, DSG2, DSP, DST, DSTN, DUSP23, DUT, DYNC1H1, DYNC1I2, DYNC1LI1, DYNLL1, EBNA1BP2, ECD, EDC4, EDIL3, EEF1B2, EEF1D, EEF1G, EEF2, EFTUD2, EGFR, EIF2A, EIF2AK2, EIF2B2, EIF2B5, EIF2S1, EIF2S2, EIF3A, EIF3B, EIF3D, EIF3E, EIF3F, EIF3G, EIF3I, EIF3J, EIF3K, EIF3L, EIF3M, EIF4A3, EIF4B, EIF4E, EIF4G1, EIF4G2, EIF4G3, EIF5, EIF5A2, EIF5B, EIF6, ELAVL1, ELOB, ELOC, ELOVL1, ELP1, EMD, EMG1, ENO1, EPB41L3, EPPK1, EPRS1, ERAL1, ERGIC1, ERH, ESYT1, ETFA, ETFB, EVC2, EXOC4, EXOSC1, EXOSC10, EXOSC2, EXOSC3, EXOSC4, EXOSC5, EXOSC6, EXOSC7, EXOSC8, EZR, FABP5, FADS2, FAF2, FAM120A, FARSA, FARSB, FASN, FAU, FBL, FBRS, FBXO30, FDPS, FERMT2, FGF2, FHOD1, FIP1L1, FKBP4, FKBP8, FLG2, FLII, FLNA, FLNB, FLNC, FMR1, FN3KRP, FNDC3B, FOLR1, FREM2, FRG1, FSCN1, FTH1, FTSJ3, FUBP3, FURIN, FUS, FXR1, FXR2, FYCO1, G3BP1, G3BP2, G6PD, GALK1, GANAB, GAPDH, GAPVD1, GAR1, GART, GCFC2, GCLM, GCN1, GDF15, GEMIN4, GEMIN5, GFM1, GFPT1, GFUS, GIPC1, GLB1, GLIPR2, GLRX3, GMPS, GNAI1, GNAI2, GNAI3, GNB1, GNG12, GNL2, GNL3, GOLGA2, GOT2, GPATCH11, GPC1, GPI, GPT, GRHPR, GRN, GRWD1, GSN, GSR, GSTM3, GSTP1, GTF2I, GTF3C4, GTPBP4, GUK1, GULP1, H1-0, H1-1, H1-10, H1-2, H1-3, H1-4, H1-5, H3C1, H4C1, HADHA, HADHB, HAUS1, HAX1, HBA1, HBA2, HCFC1, HDLBP, HEATR1, HECTD1, HERC1, HIBCH, HINT1, HLA-A, HMGA1, HNRNPA0, HNRNPA2B1, HNRNPA3, HNRNPAB, HNRNPC, HNRNPD, HNRNPDL, HNRNPF, HNRNPH1, HNRNPH2, HNRNPH3, HNRNPK, HNRNPL, HNRNPM, HNRNPR, HNRNPU, HNRNPUL1, HP1BP3, HRNR, HSP90AA1, HSP90AB1, HSP90B1, HSPA1A, HSPA1L, HSPA4, HSPA4L, HSPA5, HSPA8, HSPA9, HSPB1, HSPBP1, HSPD1, HSPG2, HSPH1, HTATIP2, HTRA1, HUS1, HUWE1, HYOU1, IARS1, IDH3A, IFI16, IFT74, IGF2BP1, IGF2BP3, IK, IL36R, ILF2, ILF3, ILKAP, IMMT, IMP4, IMPDH1, IMPDH2, INF2, INPPL1, IPO4, IPO5, IPO7, IPO9, IQGAP1, IQGAP2, IQGAP3, ISG15, ITGA7, ITPA, ITPR1, ITPR3, ITPRID2, JMY, JUP, KARS1, KCTD12, KDM1A, KHDRBS1, KHDRBS3, KHSRP, KIF11, KIF14, KIF20A, KIF21A, KIF23, KIF27, KIF2A, KIF2C, KIF5B, KLHL40, KLK11, KNSTRN, KPNA2, KPNA3, KPNA4, KPNB1, KPRP, KRABD3, KRIT1, KRT1, KRT10, KRT13, KRT14, KRT16, KRT17, KRT18, KRT19, KRT2, KRT33B, KRT34, KRT36, KRT4, KRT5, KRT6A, KRT6B, KRT6C, KRT7, KRT72, KRT76, KRT77, KRT78, KRT79, KRT8, KRT80, KRT84, KRT85, KRT86, KRT9, KTI12, LACTB, LAMP1, LANCL1, LARP1, LARP1B, LARP4, LARP4B, LARS1, LASP1, LDHA, LDHAL6B, LDHB, LEMD2, LGALS1, LGALS3, LGALS7, LGR4, LIG3, LIMCH1, LMAN1, LMNA, LMO7, LPCAT1, LRPPRC, LRRC47, LRRC49, LRRC59, LRRFIP1, LRRFIP2, LSG1, LSM12, LUC7L2, LUC7L3, LUZP1, LYZ, LZTS3, MACF1, MACROH2A1, MADD, MAP1B, MAP2K3, MAP4, MAP7, MAP7D1, MAPK1, MAPK14, MAPK1IP1L, MAPRE1, MAPRE2, MAPRE3, MAT2A, MAT2B, MATR3, MCM2, MCM3, MCM4, MCM5, MCM6, MCM7, MCMBP, MCRIP2, MCU, MDH2, METTL25, METTL2A, METTL2B, MGST1, MICAL3, MINK1, MISP, MITD1, MKI67, MLF2, MMS19, MND1, MORF4L2, MOV10, MPG, MPO, MPRIP, MPST, MRM1, MRPL1, MRPL12, MRPL15, MRPL17, MRPL19, MRPL20, MRPL28, MRPL3, MRPL39, MRPL4, MRPL43, MRPL45, MRPL47, MRPL49, MRPS11, MRPS18B, MRPS2, MRPS22, MRPS25, MRPS28, MRPS31, MRPS7, MRPS9, MRTO4, MSN, MTCH2, MTDH, MTHFD1, MTHFD2, MTPN, MVP, MYADM, MYBBP1A, MYG1, MYH10, MYH11, MYH14, MYH9, MYL1, MYL6B, MYL9, MYO10, MYO18A, MYO1B, MYO1C, MYO1E, MYO1G, MYO5A, MYO6, MYOF, NAA10, NAA15, NACA, NAGK, NAP1L1, NAP1L4, NARS1, NASP, NAT10, NCAPG, NCAPG2, NCAPH, NCBP1, NCBP2, NCCRP1, NCKAP5L, NDUFA9, NDUFB4, NDUFS3, NDUFV1, NES, NEXN, NFATC1, NGDN, NHP2, NHSL1, NIFK, NIP7, NIPSNAP1, NIPSNAP2, NLRP11, NMNAT1, NMRAL1, NOB1, NOC3L, NOL6, NONO, NOP2, NOP56, NOP58, NOSIP, NPM1, NPM3, NQO1, NSF, NSL1, NSUN2, NSUN4, NT5C3A, NUBP2, NUCLEOLIN, NUDC, NUDT1, NUDT16, NUDT21, NUFIP2, NUMA1, NUP107, NUP155, NUP214, NUP35, NUP88, NUP93, OAS3, OGT, OTOGL, OTUB1, OTULIN, PA2G4, PABPC4, PACSIN3, PAFAH1B2, PAICS, PAIP1, PALLD, PALM2AKAP2, PARK7, PARP1, PARP14, PARP16, PARP4, PAWR, PCBP1, PCID2, PCNA, PDCD10, PDCD6, PDCD6IP, PDE3A, PDE4DIP, PDHB, PDIA3, PDIA6, PDLIM1, PDLIM5, PDLIM7, PDXDC1, PDZD11, PEBP1, PELO, PES1, PFAS, PFDN2, PFDN6, PFKL, PFKP, PFN1, PFN2, PGAM5, PGAP3, PGD, PGK1, PGK2, PHB1, PHB2, PHGDH, PIH1D1, PIR, PKM, PKP1, PKP3, PLA2G4A, PLCB1, PLD1, PLEC, PLEKHA5, PLEKHG3, PLK1, PLOD1, PLOD2, PLOD3, PLS3, PMFBP1, PMVK, PNN, PNO1, POLR1A, POLR1C, POLR2B, POLR2H, POLRMT, POP7, PPA1, PPAN, PPFIA1, PPIA, PPIB, PPID, PPM1G, PPP1CB, PPP1R12A, PPP1R12C, PPP1R18, PPP1R35, PPP1R9B, PPP2R1A, PPP6C, PRC1, PRDX1, PRDX2, PRDX3, PRDX5, PRDX6, PRG2, PRKACB, PRKAR1A, PRKCA, PRKCE, PRKDC, PRKRA, PRMT1, PRMT5, PRND, PRPF19, PRPF31, PRPF38B, PRPF40A, PRPF8, PRPS2, PRR11, PRRC2A, PRRC2C, PRSS1, PSAT1, PSD2, PSMA1, PSMA4, PSMA5, PSMA7, PSMC1, PSMC2, PSMC3, PSMC3IP, PSMC4, PSMC5, PSMC6, PSMD1, PSMD13, PSMD14, PSMD2, PSMD3, PSMD4, PSMD6, PSMD7, PSMD8, PSMD9, PSME3, PSMF1, PTBP1, PTGES2, PTGES3, PTGR1, PTMA, PUM1, PURA, PURB, PXN, PYCR1, PYCR3, QKI, QNG1, QPCTL, RAB14, RAB7A, RABGGTB, RAC1, RACGAP1, RACK1, RAD1, RAD50, RAE1, RAI14, RALY, RAN, RANBP1, RANBP2, RANGAP1, RAP1GDS1, RARS1, RASSF3, RBM14, RBM25, RBM28, RBM3, RBM8A, RCC2, RCL1, RDH11, RDX, RFC1, RFC2, RFC3, RFC4, RFC5, RGS9, RHOC, RIMOC1, RLF, RNF213, RNH1, RO60, ROR1, RPA1, RPA2, RPA3, RPF2, RPL10, RPL10A, RPL11, RPL12, RPL13, RPL13A, RPL14, RPL15, RPL17, RPL18, RPL18A, RPL19, RPL21, RPL22, RPL22L1, RPL23, RPL23A, RPL24, RPL26L1, RPL27, RPL27A, RPL28, RPL29, RPL3, RPL30, RPL31, RPL32, RPL34, RPL35, RPL35A, RPL36, RPL36AL, RPL37A, RPL38, RPL4, RPL5, RPL6, RPL7, RPL7A, RPL7L1, RPL8, RPL9, RPLP1, RPLP2, RPN1, RPP38, RPRD1B, RPS11, RPS12, RPS13, RPS14, RPS15, RPS15A, RPS16, RPS18, RPS19, RPS19BP1, RPS2, RPS20, RPS21, RPS23, RPS24, RPS25, RPS27, RPS27L, RPS28, RPS3, RPS3A, RPS4X, RPS5, RPS6, RPS7, RPS8, RPS9, RPUSD3, RRBP1, RRM1, RRP1, RRP12, RRP15, RRP7A, RSL1D1, RSL24D1, RSU1, RTCB, RTL8C, RTRAF, RUVBL1, RUVBL2, S100A10, S100A11, S100A13, S100A16, S100A2, S100A4, S100A6, S100A8, S100A9, SAC3D1, SAFB, SAMM50, SAP18, SART3, SBDS, SCPEP1, SCRIB, SCYL2, SDCBP, SEC13, SEC16A, SEC22B, SEC61B, SEH1L, SEMA3C, SERBP1, SERPINB5, SERPINH1, SF3B1, SF3B2, SF3B3, SF3B6, SFN, SFPQ, SFXN3, SHE, SHMT2, SKIC3, SKIC8, SKP1, SLC25A1, SLC25A11, SLC25A13, SLC25A3, SLC25A5, SLC39A7, SLC3A2, SLC6A9, SLIRP, SLTM, SMARCA5, SMC2, SMC3, SMC4, SMCO2, SMN1, SMNDC1, SMTN, SNAPIN, SND1, SNRNP200, SNRNP40, SNRNP70, SNRPA, SNRPA1, SNRPB2, SNRPD1, SNRPD2, SNRPD3, SNRPE, SNU13, SNW1, SNX18, SNX3, SNX9, SOD1, SORBS1, SORD, SPAG17, SPATS2L, SPCS2, SPCS3, SPECC1, SPTAN1, SPTBN1, SPTBN2, SQSTM1, SRM, SRP14, SRP72, SRP9, SRPRB, SRRM1, SRRM2, SRRT, SRSF1, SRSF10, SRSF11, SRSF3, SRSF5, SRSF6, SRSF7, SRSF9, SSB, SSBP1, STAT3, STIP1, STK10, STK3, STK4, STRAP, STUB1, SUB1, SUGT1, SUPT16H, SVIL, SWAP70, SYF2, SYNCRIP, TAF15, TAF1L, TAGLN2, TALDO1, TARDBP, TARS1, TBC1D2, TBCA, TBCB, TBL2, TCEA1, TCOF1, TCP1, TENM3, TES, TFB1M, TFB2M, TFE3, TFF2, TFRC, TGFBI, TGM2, THAP1, THEM6, THOC2, THOC3, THOC6, THRAP3, THY1, TJP1, TJP2, TKT, TLN1, TMED10, TMED9, TMEM160, TMEM237, TMEM43, TMOD1, TMOD3, TMPO, TMSB10, TMX1, TNFSF10, TNIP2, TNKS, TNPO1, TNPO3, TNS1, TNS4, TOM1, TOMM20, TOMM34, TOMM40, TOP1, TOP2A, TOP2B, TPI1, TPM1, TPM2, TPM3, TPM4, TPR, TRA2A, TRA2B, TRABD, TRANK1, TRAP1, TRAPPC3, TRIM21, TRIM25, TRIM28, TRIM32, TRIM47, TRIM56, TRIO, TRIP13, TRMT112, TRMT61A, TSFM, TSLIG3A, TSR1, TST, TTI1, TTLL12, TUBA1B, TUBA4A, TUBA8, TUBB, TUBB3, TUBB4A, TUBB4B, TUBB6, TUFM, TWF1, TWF2, TXN, TXNL1, U2AF1, U2AF2, UBA1, UBAP2L, UBE2M, UBLCP1, UBTF, UBXN1, UCHL5, UEVLD, UFD1, UGDH, UGGT2, UGT2A3, UMPS, UNC13D, UNC45A, UPF1, UPF2, USP10, USP14, USP5, UTP15, UTP20, VAPA, VAPB, VARS1, VASH1, VCP, VDAC1, VDAC2, VIM, VPS26A, VPS35, VWA8, WARS1, WDR1, WDR43, WDR5, WDR74, WDR82, WIZ, XPO1, XPO5, XPOT, XRCC5, XRCC6, XRN1, XRN2, YARS1, YBX1, YBX3, YTHDF2, YWHAB, YWHAE, YWHAG, YWHAH, YWHAQ, YWHAZ, ZC3H12C, ZC3H15, ZC3HAV1, ZC3HAV1L, ZCCHC10, ZFHX3, ZG16B, ZNF346, ZNF44, ZNF449, ZNF622, ZNF708, ZNF727, ZSCAN29
